Paper: PMC11947991
Gene lists read by software from the paper's tables and supplementary files (Rummagene). Names were converted to human gene symbols, whatever the organism studied; row order is not kept.

Column: ADVS-12-2403077-s001.xlsx-Primers_for_qPCR_or_PCR-Supporting_Table_S2_Primers_Used_for_Quantitative_PCR_qPCR_and_PCR
Genes (15): CCN5, CD274, CDK14, CDKN1A, CORO1A, EGF, GAPDH, IL6R, IL7R, LCK, MMP19, MNX1, NR4A3, TNFSF9, ZP3
